Source: Rummagene, which extracts columns of genes from supplementary tables. Genes are given as human symbols even where the study used another organism, and not in the table's order.

Genes (25): AKAP3, ATP5F1B, CAPZB, CLRN3, EFHC1, FBP1, FUNDC2, GAPDH, GAPDHS, GSTM3, IDH3A, LDHA, NSMAF, ODF1, ODF2, PLG, SAMM50, SCAMP1, SPACA1, TF, TPI1, TUBA8, TUBB2B, UQCRC1, ZNF292
Column: fvets-12-1523491.nxml-Table_2-Gene_name

Paper: PMC11936898
